Gene lists read by software from the paper's tables and supplementary files (Rummagene). Names were converted to human gene symbols, whatever the organism studied; row order is not kept.

Genes (645): CARD6 CNTRL CDKN2AIP COMT CELA1 CSRNP2 DHRS13 COL6A1 CPSF6 CKLF CSF1 CD79A CDC25B DDX59 HHEX COX7A2L GAS1 BEX1 DNAAF4 CTNNAL1 CNOT7 COX8A FAM149A DTNB CUL3 CPNE1 DHX38 IRF4 DLG1 SLC26A11 CSTB ERC1 CENPM COMMD8 DCXR EMC10 CNOT1 IFI16 G0S2 CERS4 CDK8 GRK3 DENND1C CNTD1 DHX57 CDCA8 CISD1 CEP192 GNAI1 CRIP2 CREB1 COMMD6 DCUN1D3 MAPK11 CCR2 CTNND1 DIXDC1 CHST11 CRBN EPM2AIP1 EFNA1 DNAJB13 CCDC152 COMMD5 CENPS CRYBG3 DYNLRB1 CNST DGKQ CTPS1 DCP1A GANAB ETV3 FMO4 FLNA DHRS11 DNAJA3 DSE CCR7 CSTF2 CTU1 COQ5 DDX52 EPN2 CUX1 GPR171 DNA2 CEP295 EIF4H DUSP12 EPHA4 DSTN E2F6 CERS6 COL9A2 CRTAM CPNE3 CDC40 METTL27 CDC20 VMA22 CSF3R CCDC66 DDX46 POLG CTSW EGR3 FBXO36 CTDSP2 CXCR5 CRIP1 CIT CKS1B CISH EIF1AD CENPK HLCS CST7 ECPAS CAMK1D CHEK2 CLDN1 DVL1 DGAT1 CTSH CLIC1 CST3 DUSP6 EGR1 CTDNEP1 CD36 HLA-DOB CMPK1 DDX3X DDX60L CXCR4 CHAMP1 DNPH1 CNOT2 DDX18 DDHD1 CNNM2 CNOT9 CPD CNOT6 CLPB CLIC4 CRY2 CSRNP1 KLRB1 CLSTN1 CCS CENPQ EIF4G3 HDAC7 CNEP1R1 CDK2AP1 CMTM7 CXCR3 CHMP7 DPY19L3 LAG3 DNAJA2 COQ8A COA4 COL11A2 COMMD3 ENTPD6 DEF8 FHIT DNAJA4 DSC1 FAM178B CTU2 EIF3C IGSF9B DAZAP2 DENND1B DGCR2 DDIT3 CSK CTSS HSD17B10 FITM1 CCL4 CHM FAM20B CDKN2C DDX10 CTSV DBR1 COPRS IFNLR1 COG6 GTSF1 DNAJB2 DGLUCY COA3 DNAJA1 CLCN3 EHHADH DLAT CHMP6 COL5A2 DTD1 CUEDC2 CD300C CENPE HSPA8 CITED4 DIS3L2 IQSEC3 CLYBL CSDE1 CAPG TSLIG3A DYNLL1 DTX3L GATA3 CEP19 CREBBP DHCR7 PHYHD1 EIF4E DNAAF2 EIF4E3 CPOX DCLRE1B CD83 DNAJB6 CSNK1A1 CRLF3 DMXL2 FCGRT FDPS CDC26 DCTN4 SGO2 CMTM8 CD37 CUL7 GBP1 EMC6 EIF3D CRADD CDC5L CTBS DIP2C DNAJC3 CREBRF CXCL3 CDK5RAP3 CSTF1 FCER1A CDH1 GPR68 CDC37 SIRAL2 COQ8B CRIM1 CTNS COL6A2 DGKD CHCHD4 COQ7 CXXC1 CD79B COG2 CIP2A DAXX CENPU EZH1 CD320 EXOSC7 EIF2S2 CNOT6L CEP68 CSGALNACT2 CMIP FLI1 DGKZ EXTL3 DNAJC15 DUSP16 CRK CDK2 DYNLT3 CHMP3 ERCC2 DCAF12 COPG2 DMTF1 RAB35 CHST12 HCFC1 CYP3A5 DAPK1 EXO1 DDX51 RNF113A CHRAC1 CCDC62 COL6A3 CWC22 GHRL DENND1A CLU DDX39A CDKN1A EPSTI1 DNAJB4 CUL9 CGGBP1 DIMT1 CYB561D2 CD81 CXADR BSDC1 DOCK11 CLCN5 DNLZ CIRBP CDH4 DHX16 CCDC136 DDX28 COLQ CMTR1 FKBP1A DDT DBNL DHX35 CHCHD6 CCT5 DPEP2 CCDC124 FBXO7 CEP350 DHRS3 ERRFI1 DPP4 ETS1 COPZ2 CSE1L CDYL CDK1 CHST15 GATB DAPK2 CNTROB COX17 COMTD1 SPAG1 CYSLTR1 ETFB CLK2 DMAC1 CLCC1 ERBB2 ERCC5 EEF1D COPS2 DHDDS COMMD9 CLIC5 DUSP1 DNAJC9 CERCAM EPHB6 EEF1B2 COG5 CYTIP CNR2 CDK9 GCH1 RPN1 EBF1 DUS1L DOK2 CORO1A RNF167 BST1 ESYT1 COG8 MYO1D CMAS CYB5R1 HABP4 DNAJC17 KCNK12 CX3CR1 KMT2D FAM217B EFHC2 EMC3 CXXC5 CCT6A CEP164 CNOT8 CYFIP1 CHTOP CIB1 CPSF4 D2HGDH CELSR1 DIP2B DMAP1 CSGALNACT1 COX18 FGD6 DCBLD1 DCTN2 DBP EIF1 DAGLB CHCHD2 COQ4 COQ3 COQ10A DNAL4 CLDND1 CNPY2 CIZ1 LAMTOR1 CLN8 CD63 PAK3 FCER1G DHRS1 DBT CLCN7 CMC2 DGKA CHKB CTSC ENGASE CYP27A1 DDX5 DENND5A DHX29 CCT3 EFHD1 EFNB1 CSRP2 CYP2U1 DDX60 DXO CRCP CD2 CDS2 DVL3 CPA5 IFT88 CEP55 ELL CTNNA1 CHFR CEMIP EPHX4 GGT7 FLVCR2 COX6B1 FCHO2 CYB5R3 FSCN1 DIAPH1 CD38 FOXP1 COPS7B CD47 CHMP5 CPEB4 CEP97 EIF5B C9orf43 GABBR1 ENC1 CRTC3 CXorf38 CRYBG1 CKAP5 CEP76 NSA2 CRKL DDX1 CRYZL1 CDC42EP3 CD72 KYAT3 CCL5 MMP9 CD244 EMC2 DCUN1D5 CTSA DCLRE1A CHD1L DDIT4 LRFN3 C11orf21 DRAP1 COX6A1 CWF19L2 CENPB CYP1B1 EML4 CDK11A CIAPIN1 CHMP2A EMG1 DPH5 CHML EXOC2 CENPL GPLD1 DECR1 CDR2 PTDSS1 EGR2 DCPS CYTH3 CXCL16 CEP70 CPNE8 GFPT2 CR2 CLEC4E CYB5A CKAP2 CYP2R1 DYRK3 CCDC25 BEND4 GSTM1 CISD3 DDRGK1 ERCC1 CELF2 CDCA7 CUTA EGLN3 DOCK10 DHODH EHBP1 CRTC2 CUTC EOGT DR1 CFLAR COTL1 COX6C EEF2K CDC14B ELF2 CIDEB DAB2 DPY19L1 DDX55 CAST BID CENPN CRYBG2 CXCR2 CDKN1B CYP4V2 CYB5R4 CKS2 HSD11B1 CLIP1 CORO1B EXOSC5 CEPT1 CMPK2 CDC6 DTHD1 CNIH4 PRKX CORO2A JAZF1 SIRAL1 CLK4 GALNS CCDC77 CRELD2 CSF1R CD52 CHD2 COPA CD151 CDK4 CTSL PTPN4 DENND4A EMC1 CFL1 DDX6 CD28 CSNK2A2 CYB561 EHD1 CD226 FBXL16 ID3 EML5 CD86 EPHX2 DLL1 CDYL2 CERK CISD2 CHEK1 CRYZ CHSY1 CLDN12 EIF6 FEM1A DPH3 RPS6KB2 CYBB GALNT3 DDX11 CENPF CTSK CLN6 EEF2KMT DCAF1 CNIH1 CRY1 CXCL2 EPAS1 CORO7 DCAF4 CIPC DYSF CD96 EED DHRS7B GALNT10 CLPX DNAJB1 CRB3 CYP2J2 CHST7 CARS2 EHD4
Column: BLOODA_ADV-2025-015894-mmc3.xlsx-Gene_Sets-Unnamed_33

Genes (674): DCAF16 GDI2 DUSP2 CCNH CENPF CEP68 DCAF17 GPT2 DSC1 CXorf38 CIRBP CSTF2 CUL9 CKAP2 DNAJB9 F13A1 CNOT11 DLG5 DUSP22 CKB PCCA EIF2AK4 CUZD1 DCAF13 FKBP1A FOSL1 CTNNBIP1 GNA15 EMILIN2 DOCK5 CYTIP DPP3 FAF1 CHST12 LAYN CEBPD ESAM EPS8 DEDD2 DHX58 CORO1C CHST2 HLA-DQA1 DNAJC10 DMTF1 CD27 ESR1 DLAT CSK CD3D EFNA3 CDKN2C CIAPIN1 GFPT2 DGAT1 COPZ1 CPEB2 E4F1 CMPK2 HCN3 FAM13B CWC15 FGD2 CLU ELK3 CLCC1 COQ9 DAZAP2 DNAJC4 DDX3X CWC22 EAPP COQ2 FBRSL1 CLPX GBP6 CREB1 DDX47 CSTB CD226 CNOT6 CDKL1 EXPH5 CYC1 CERS4 CTSC CDKN2D CTSD CENPM CEP55 CPSF3 DPH6 CLIP1 CHCHD10 CLEC11A CD81 CRNKL1 MROH6 DCTD CLIC1 CEP97 CRELD1 HOXB3 DCK CUX2 CUL4B FTCDNL1 CALHM6 CTNS EVA1B COX16 CHPT1 TPT1 CHEK2 ENPP2 CYB5R3 CREB3L2 CST7 EP400 DUSP10 DLG1 DNAJB5 KCTD5 ELOVL5 CIITA DEXI CLTA DDX19B ELOA FARSB CDC42EP3 CD247 CPEB1 CDON EIF4G1 CRYZ DDX56 GABBR1 CPD EBNA1BP2 CYBB COPRS DUSP18 CREBRF DEGS1 EIF3I CXCR4 CTSW CSNK1E EGR2 EIF1 CXADR DUSP11 RNF19A CTSH CORO1B CYP51A1 CDC42SE1 COX5B DDX39A RAB10 CDK1 DGKH FAM53B KLRD1 CMC1 EIF4E3 CYFIP1 ELP4 ERCC3 CRABP2 CYB5A CRIM1 EML6 DYNC2H1 CYTH1 DCAF6 C12orf60 DCP1A CTSO HDX DENND1C CCDC97 HDAC4 DNMT3A GNB4 LSM6 CCDC152 CDKN3 GIMAP5 DHX34 SGSM2 CYTH4 GATD1 CMC2 FCGBP CSRP1 DAPK1 DUSP14 CLCN6 EEF2 CDC42EP4 GART FIGNL1 CRYBG2 NELL2 COMT CTH EPS15 DIP2A ECI1 CSTF2T CBFB COMMD9 DYRK1A CISD2 CNBP CHMP4B EFHD1 CRYBG1 DDB2 DENND1A ERO1B DOK3 DHRS7 CHMP1B COL11A2 CEPT1 PSEN1 CCR5 CENPE CSRP2 DBI FXR1 CDK5RAP1 CHN1 HERPUD1 CHP1 DPY19L4 CPSF4 DMKN FCHSD2 CIPC DKC1 CHML EFCAB14 ERCC5 CORO7 CIC DDX6 CKAP2L COX17 DEPDC1 CD2 EIF4H CMTR1 EVI2A FOXK2 EDAR CYB5R4 DEPTOR DZIP3 CTPS2 CKS1B CLOCK ESD CERK DYNC1I2 DGKZ CHAC2 C12orf43 CCT8 CLPTM1L COPS7B DECR1 DGKA DCTN4 CENPK CSNK2B IL16 DCUN1D3 DAG1 COX7C CD86 FBXO21 FAM204A CCR6 CDK2AP2 COASY CLDN1 DPEP2 E2F1 CPM CD80 DAGLB CBY1 CD83 IGF2BP3 RAB8B DHX15 DUSP1 DYNLRB1 DENND2D DDX42 CLPTM1 CHI3L2 CHST7 DLX2 ZBED8L FAM78A CERS6 CITED2 COQ10A CHSY1 CCNA2 CRYL1 CYSLTR1 CLDN12 CHTF18 CENPP DHX30 EIF1AX EEF1D DDIAS DAPK2 CD200R1 CS GRIPAP1 C3orf38 COX8A CXCR5 EFR3B DNAJB6 DDX5 DNASE1L1 CTCF COPE CX3CR1 CLK1 DHRS3 DEPDC1B CDK2 FANK1 CYP2F1 DEDD CD38 DIS3L2 CRIP1 CLEC10A CNPPD1 CXCR6 DDX24 CLEC2B DDX55 HPSE DSTYK EIF2B1 DHX37 CSF1R DNTTIP2 RNF214 LACTB FARS2 DNAJB2 CDIPT CLMN COG5 CISD1 DCXR DPY19L1 RRM1 CHD9 CD84 DGKD CPED1 CINP FAM111A CMSS1 DDIT4 E2F6 GPR183 EED CCT7 CHD6 FKBP5 DNAJA2 COX15 CRY2 PSD LRRC63 CORO1A COPS5 COPB2 CWF19L1 IQCN DNAJC2 CMTM6 CXCL3 CRIP2 CYP46A1 ETAA1 IL18R1 CKLF DNAAF2 CR2 PIM3 DDX60 CTPS1 COQ5 CYLD CELSR1 CTNNA1 DSN1 CSF2RA COP1 FLNA CMAS CDV3 CD8A COLQ CHST15 CLTB CYP2E1 CYP2R1 CFAP70 KALRN COMMD7 COX7A2L CXXC5 DDT CDKN1A EPHX1 CCNB2 COQ3 CSF2RB ENPP4 DNAL1 GSTM1 COQ6 DGCR2 CLNS1A COL1A1 CIDEB ECI2 CD48 KCMF1 FRG1 CCNY CCDC47 DUS1L DDX1 CELA1 PTGFRN CHIC2 EPB41 CD58 CDC25B GORASP1 IFNLR1 MAPT DOCK7 DNAJC1 COG6 EIF4EBP1 CCDC88C CYP1B1 EDEM1 CTSS F2RL1 SLC43A2 DERL2 DAB2 CGGBP1 EML4 CTNNAL1 MOCS3 DNAJB1 CLEC7A CTSA DOHH CLCN5 DDX31 LDHA INPP4B CEBPZ FUS CTSZ DYRK2 EXD2 GLS CREM EHD3 DHX38 ENTPD7 CYBA CNN2 ETF1 EIF2B5 COMMD3 CFP RPS6KB1 COX4I1 DBP DCTN6 HBEGF CEP112 CRB3 DACH1 DBT CSF3R CHST11 CD244 CLIC4 DAPK3 ECE1 DERL1 CRLF3 CLASRP DARS2 D2HGDH FXYD2 ENC1 CSTA CD96 CD40 CRTC3 BID DDX39B DDRGK1 CNDP2 CD72 CTDSP2 FAM219A CBX4 EFHC2 CUBN CSTF3 DCAKD CTSL CXCR3 CNTRL DONSON ERCC6L EPHB6 HIC1 DEPDC5 ECHS1 CHMP5 CD200 DUSP5 DENND4C CLUH CYP4V2 ERBIN HSPBAP1 EIF3F CTLA4 CREBZF EXOSC5 EIF2B4 CSTF1 CHMP3 CTR9 CDK16 COX5A DHRS7B CCPG1 BLCAP ENDOG CLCN3 COQ10B CDC42SE2 COG3 EPHA1 EIF3G SPAG4 CREG1 GBP5 DCAF15 CHD3 DRAM2 CLPP CNOT6L DNAJC3 DNASE2 CLK4 CSNK1A1 VMA22 CKAP4 CLEC2D CYB561D1 GGT7 CENPN ESRP2 FCGR2A CKS2 ELP3 DNAJB4 CHMP6 L2HGDH LRRC37A2 CKAP5 EPHA4 ENO1 DTWD1 EGR3 FDFT1 CUX1 CLIP2 EOMES EFL1 CLSPN GADD45A COPS7A DSE CNN3 DIP2B DDB1 CRISPLD2 CPNE3 DNAJC17 CSNK2A2 DPH2 CRCP DCAF1 FUBP1 CBX7 ETS1 CTBP2 IFT38 FAM221A CCDC15 CPVL CYP27B1 HSD17B3 CTSB CD74 CSRNP1 CLCF1 ELMO1 DENND5A GNB5 GRAMD1B CYTH3 CISH ITPRIP CNPY2 EXTL3 DGLUCY GIMAP6 CPNE2 DOCK10 CEP135 CIT CNR2 EVI5 BOLA1 DYNC2LI1 COPS6 CNPY4 CUL2 GATAD2A DLC1 FPR2 COPA COL5A2 CIAO1 CNST EIF3L COX19 DUSP4 COG1 DCLRE1C CEP162
Column: BLOODA_ADV-2025-015894-mmc3.xlsx-Gene_Sets-Unnamed_34

Genes (667): COQ8A DGKD DPP7 EEF1AKMT2 CMSS1 BOLA1 CDK10 CMTM7 ERMARD EXOSC8 COPRS DHX57 CLN5 CRTC1 CSNK2A2 CTR9 CYTH4 CHURC1 EPB41L4A BRAF FUT2 CTC1 COA6 CSTB COPA DBT CHPT1 CYSLTR2 ENTPD4 CLCC1 DSN1 CD160 DUT CENPB CCDC152 DCLRE1C EBPL DALRD3 DLG4 DPAGT1 ETV3 ERAP1 DMWD ERBB3 EVA1B CCDC15 ID2 EXOC6B NLRP12 CDS1 CD37 CCNE2 FAM229A FST CUX1 DDX1 CDKN2B CHST7 CSGALNACT2 CHMP4B DMKN DLGAP1 RTN4 FLOT1 HAVCR1 DNM2 DLG3 EFHD2 CBLL1 CLTC DZIP3 DCUN1D1 CRYL1 CUL4B DNAJA4 DIAPH2 DZANK1 DCUN1D5 DDI2 DACT1 EAF2 CREB1 CD3G CTDSP1 EEA1 CTPS1 CLOCK CLEC4A ELOA CDCA8 DENND1B MRNIP CLDN7 DAP3 CENPC CKS2 HDAC7 CYLD CHAF1B CD99 EIF3I PCDH9 CRABP2 COPG1 DENND3 CMAS DUSP14 COPS3 CIB1 EPSTI1 CRISPLD2 DHX58 DTX3L CTSS CLCN5 CYP51A1 EIF4EBP2 DGKA CEP68 FKBP11 CREB5 CCS CTSA DDX49 DGCR8 FCGR2B CINP EIF1AY CWC22 HCK DUSP1 CYP2J2 FCGR1A ENTPD6 CSNK2B DMXL1 CELF2 CFAP20 DLX2 CIT DUSP16 INPP4B DHX30 PDK1 E2F8 CNOT7 CSRP1 SSR1 GCHFR CD84 GAN CHMP7 EIF4A1 ERP29 DCTN2 KLC4 DFFB DNAJC24 CENPM COX6A1 LAT2 COTL1 ECH1 CDKN2C CTNNAL1 C19orf47 FCGRT CLIC1 DNAJC16 RAB5C FBXO9 FAU FAS CXCL2 COQ10B DBI GGCX ENC1 PTGS2 CTTN GALM DDB1 CCNL1 LINGO3 CYBA EPB41L5 DENR EPB41L3 TSLIG3A CNST FAM78A CD81 COQ2 COX17 ITGB2 DPP3 CTSF CYP4V2 CD40 FNIP2 CRTAM FAM161B DDX50 CLTB CRLF3 DRG1 EMILIN2 COQ9 COA4 EML2 GSTZ1 COPG2 CISD3 DGAT2 CIPC GNAI1 CRAMP1 CNIH3 CHD7 DYNLT1 ELF2 FDPS GOLT1B DNAH8 ETFDH DCTN6 SLC43A3 DSC1 RRM1 RALGAPA1 GOSR2 GAL3ST4 DHCR24 CXCR6 CHSY1 LCAT DUSP5 CDC42BPB EML4 CSTA CRADD DPH6 DHRS3 CPSF6 CSRNP1 CCDC12 CNTRL COX11 CDKL2 CMC2 CRY2 CHEK1 CKLF CNR2 FHL1 CCR9 HSPBAP1 CREBRF DEAF1 CSNK1G2 CXCL8 CSF3R DHPS CDS2 DNAJC19 DPYSL2 CD9 DTWD1 DNAJC9 CPSF4 C17orf75 CENPA FAF2 CDKN1A F11R DOK2 HLA-DRB1 KDM4A GFOD1 CNP CERS6 DIDO1 DIP2B EIF3F CEP192 GPR3 COL18A1 FASTK CSRNP2 DMAC2 CD74 CPAP DCTN3 CMTM3 DGAT1 DPH5 COX5A GPM6B CEP89 CNOT2 CST3 DNAJB2 IFT38 FBL FAM91A1 FABP5 CTSZ DPP9 GNAS LIPT1 JMJD8 EIF5A2 CLHC1 CLCN6 EIF2AK2 MAP3K9 FGL2 IL13RA1 DAG1 COQ3 DNAJB13 CRYZ EBF1 LMAN2L COQ5 MRPS35 GNA12 FAR2 DOCK10 EOMES DCAF12 CDPF1 CYB5B CENPH CMTM8 ENG CREG1 CRIPT CNBP ELOVL5 CRELD2 COQ4 EIF4ENIF1 DNAJC27 CISD2 ISG20 CD300LB CCR2 DBNDD2 LARP4 CORO1B DDX47 CNIH4 IKZF1 CREBL2 EML5 ERGIC2 COPZ2 FADS2 DGKZ CTSD CRTAP CTDSP2 FOXN3 IL17RA DSE EGR3 DDX46 COPS7A COPS4 CPNE3 COX16 CD38 CSK COX8A DNPH1 DPY19L1 CTLA4 EIF2AK1 CENPE CNOT8 CTSB DOK1 CYFIP1 CCNY FAN1 CTCF DDX56 CLIC4 DUSP22 FAM217B DLG1 MXD3 HDAC11 CPOX DLL1 CYB5R3 CSE1L EIF3B CREB3L2 KCNN4 HLF DCTPP1 ERCC5 CENPP CMC1 FAM168A FBXL17 CYC1 EBAG9 COPB2 CHRNB1 CSF2RA DDX3Y CTSW CUX2 DPY19L3 CXCL3 FBXO31 EIF4E EFNA4 DCXR HLA-DOA DNAJA3 DNAJB5 EVC2 CPT1A E2F4 ECI1 CUL4A GSTCD DERL1 CXXC5 EFNA1 CFP EEF1AKMT1 FERMT2 DNAL1 CFL2 ENDOG CGGBP1 CEP350 ECPAS DDX20 CYB561A3 CKAP2 CSF1 DNM3 SKI CMPK2 DAD1 EGLN3 DDT DNAJA1 FGD2 ECE2 EARS2 DDR2 DKK3 EIF2B2 DPEP2 COA5 CTSC CYBB CYB5R1 CERS4 DNAJC4 COX18 CYTH3 EPAS1 DHRS11 DAPP1 FOS CLIP1 DAAM1 E2F6 EFCAB14 CYP20A1 GNG7 RPS9 CCDC125 CTH COL6A3 CORO1A CHTF8 CLASP2 CPEB1 COG2 DCPS CYSTM1 CLCN7 CELSR1 CLSTN1 DNASE1L1 ETS2 DENND2D COPE DERA GLS CPSF7 ERC1 DNAJB1 FURIN ENPP2 ROCK1 DTX1 DDX31 CPD H6PD ESYT2 DNAAF5 CD58 CSNK1D EEF2 DBF4 CHD6 FKTN DYNC1H1 BOLA3 DAPK2 DCP1B DNAJB9 COPS8 DNAJC17 CD164 DDX60 IRF2BP1 CNKSR2 CAPN15 CR2 FSCN1 CPQ DNAJC3 CRK DFFA ERBB2 CTSV CRNKL1 CXorf38 CD44 CD99L2 DMXL2 CIP2A DDX39A CD96 DACH1 DDOST DDX19A CCDC180 DAPK1 CTNNA1 DDX19B DOK3 COX7A2 CEP55 ETAA1 CYB5A DGKE GPR15 DNMT1 ETV6 GBP1 CHRAC1 DPH1 CD68 CHST14 DYSF CPNE2 CYP3A5 CUL5 DTD1 FBXO30 ERO1B ELMOD3 EDEM2 CLDND1 CUL9 CLPP COA3 DEF6 CHORDC1 CX3CR1 IDS DNAJB12 CHD3 CEP120 CUL2 DBP CDK5R1 CNN2 GCSAM COMT COMTD1 CTSH COPS6 ERRFI1 DSTN CRLS1 CXCR3 GSTK1 EPHA4 ERICH1 EFHC2 PSMA6 CD2 DDX6 EIF3G RNF214 IKBKG CKS1B C5AR1 CLSPN F2RL1 EIF3E CUTA COMMD5 GDE1 CSF1R CEBPB DHX15 CIZ1 FUZ CRTC3 DIP2A ELAVL1 ECSIT DDX10 DYRK1B CYTIP DRAXIN MATN1 FBLN5 PLB1 ETF1 CMTR2 CEP164 COQ10A DCAF11 EDN1 FAM161A CYTH1 CPT2 COPS5 GREM2 DRAM2 CXCR4 CD8B CITED2 COX7A2L EZH2 CIRBP LTB4R2 CKAP2L DCLRE1B FBXW4 EIF2B1 EVI2B DLC1 CENPS CLN6 ENKD1 EMC6 DNAJC11 ECE1 FARP1 CLIP2 DPP8
Column: BLOODA_ADV-2025-015894-mmc3.xlsx-Gene_Sets-Unnamed_35

Genes (665): DUSP1 CEBPG DIAPH2 IL23R HOOK3 DR1 EZR DCAF11 EMP1 CD74 DRG2 DSC1 DIABLO BSCL2 CHDH DGKZ ERP27 CUL7 COLGALT1 CFLAR GPR160 DFFA FAM199X DLG3 EZH1 ERLEC1 FAM111A COQ8B DNM1L COA6 CTSB DDX19A CNOT2 EPB41L4A CD58 CLCN5 CHCHD7 DAPP1 HSD17B3 DDX46 CH25H DNMT3A CTRL DDX42 CPM FHL1 FNDC3A DOK4 DNAJC2 DBNDD2 COPS8 DPH5 CPSF3 CETN3 LATS1 CDC42SE2 EPHA4 CDC20 CD99 C1orf122 DHRS3 CRYZ HPGDS DNAJC28 ECE1 CHRNB1 DPEP2 KLF7 EPS8L1 FAM171A1 CSF2RB FGFR1 CRLS1 CREB5 CERK DAG1 DCAKD CXCR5 EPSTI1 CMTR2 FBXO42 COX5A PLCD4 DAAM1 CYB5R1 COMT CNOT4 CTPS1 ETV6 CNOT9 CYFIP2 DMXL1 CYTH3 DLD CYC1 EPHX4 DZIP3 EEF2K CERCAM CRIPT CCDC180 CSNK2B DDX50 ELL GCNA DGKH CNBP CPNE3 FAM162A BOLA3 CLK4 DNMBP ERRFI1 EXTL2 CUTC GOLM1 CDIP1 GBP5 CCS ECHDC1 DDHD1 ID3 GPR183 CPAP COX14 GANC DCUN1D4 EXOSC10 CXCL16 DUSP3 CTNND1 GOLGA4 FMN1 DLG5 COQ10B DNAJA4 ESR1 CMTM7 CYP20A1 CYTH1 DRAP1 ENTPD6 ROCK1 E2F6 IQSEC3 CXXC5 EFNA1 ELOC CHORDC1 CST7 CYB5B C6orf136 GLG1 EFCAB11 FAM234B FAM114A2 DEGS1 LTB LGALS4 DBN1 CLINT1 CSNK2A2 DRG1 FAM110A COPS5 CENPK SLC16A11 FXYD1 DGUOK CNTNAP1 DUSP12 CCSER2 GTF3C5 DNAJB11 DDT DPH7 CSRP1 ENOPH1 DHRSX DDX21 ELK3 ERF CSF2RA ELOVL1 DEDD DNLZ DPP8 DEPDC1 FLT1 CUEDC2 EMC10 CTU2 CYSLTR1 CLASRP CPD EIF4A3 CNKSR1 CFP CRIP1 DHRS4 DUSP19 CSGALNACT1 EIF3C DNM3 COX17 DERA EED CDK1 DHODH FBXL13 EDC4 CHKA CYTH4 FAM43A NCR1 ERCC6L DHX58 DYNLL1 EGR3 IL7R CRYL1 CLIC1 DDX60 CMSS1 CRIM1 CTSW DCPS CNN3 CWF19L2 CTNNB1 COA3 FOXO4 DTD1 DNAJC27 CHP1 CENPL DHX9 GART NPM1 CEP57L1 CERS4 COPZ1 FBXW2 FAS SLC4A2 CSTB DEPDC1B DYNLRB1 CLPB GBP2 CUL5 EIF2AK2 ECI2 EIF6 COL6A3 NEIL2 DCTPP1 EDEM1 PCOLCE DMPK CSNK1A1 EFNA3 EIF2B3 COPS4 CPSF1 CERS6 CISD3 EDF1 DYRK4 DUSP16 CENPW FZR1 IFT38 EBNA1BP2 DPP3 DEF8 MYPOP CRK EPPK1 CPEB2 RUSC1 COQ9 CNPY2 ST8SIA6 DPYSL2 COQ8A EPHA1 CLASP1 DEAF1 EGR1 DCLRE1C E2F5 FBXO10 DDX24 HPS4 CTBS CWF19L1 CLMN LRP12 DSTYK CYP2U1 FGR CLIC4 EEF1E1 CDKN2AIP DIDO1 CYB5R4 COX10 GLRX CORO1B CMC2 FUNDC1 NR4A2 GALNT2 HERC6 EIF4E2 CNTLN FPR2 CXCR4 EXOC4 CBR3 EFHC2 CYP51A1 RASA4 CREB3 EGR2 EVL DESI2 CREM DHRS7 CHURC1 CTR9 CX3CR1 DPF3 DIXDC1 GLT8D1 DPY19L1 FSD1L GPR155 FAHD2A RANBP9 DHX16 CRYBG1 CREBBP EPHX1 CORO7 CLEC11A CSNK2A1 EIF3J CTSF FAM53C DDX56 EIF4G3 KCNJ3 CSRNP1 EMB CENPF DENND1A CEP78 HELZ2 CLOCK FCN1 DOCK7 ISG20 EPHX2 GRPEL2 CD248 CLK1 CYFIP1 CRCP DTYMK COMMD4 DHX32 DCTN3 CRTAM FBXO31 DDX11 CEP55 CHIC2 CTC1 CENPO COX5B CCDC152 DMAC2 CKAP2 CSNK1D DNAJC10 CKS2 F12 E4F1 DENND6A IFT88 DUSP7 ERGIC1 GIMAP4 ENOSF1 CTSV DCAF8 FAU CNIH1 DPY30 CRADD CHST7 ENC1 FBXO33 PTK6 CLSPN CLDND1 CTDP1 CLEC4A CPXM1 ELMOD3 CES2 EIF2S1 DTX2 CHMP3 ELP3 DPM1 CHFR CYBA F11R IL18BP CXCL2 CWC22 FSIP1 DDX5 DNA2 DDB2 CYTIP CENPS CPQ FUBP1 PSMG2 DNAAF4 CREB1 DNASE1L1 CMC1 FBLN5 FANCA CDK17 DLGAP4 DNAJA2 GPR171 CLCN7 EAPP RTN1 DGKD DDX6 DENND2C FCGRT COX8A DPP7 COQ10A DPF2 IFI30 DENND2D DYNLL2 FBLN2 CAST CD9 DIS3 DBNL CS DNAJA3 FEZ2 HK1 DBI FCHSD2 CXCL3 EMILIN1 DTX1 F2RL1 DESI1 LMLN FAM117A CD68 DYNC2H1 DUSP4 CCDC82 CD79A CRELD2 FMO5 CTDSP1 CNOT1 DDX47 CDC37 LZTS1 DAPK2 CSF1 COASY GAS1 DCP1A CYP2D6 FANCM CTNNAL1 CDC25C CEBPB CENPH GNAI1 KIF20B CD70 DDA1 CMTM8 CTNNA1 CD96 GPR143 CD48 DDX18 EXOSC9 CDCA8 CLPTM1 DIP2C CYB5A CNNM3 CDC42EP3 HACL1 CTLA4 FAAH CSNK1G3 DAB1 DGKA EFCAB14 CKS1B COX7A2L EEF1B2 DALRD3 CYB561A3 CEP85 RSPH3 CTSO DVL1 ENO1 CSTF2 CTPS2 DNAH8 ESR2 GNL3 CNR2 EIF5B CR2 CENPM DUSP10 COQ3 CPT2 CSNK1E CEP128 CROT DENND5A ERCC1 METTL13 NCKAP5L FUT4 FAM149A CTSH C1R MAP3K11 CISD2 CDKAL1 DIAPH1 CXADR D2HGDH ENOX2 CCR5 CRTC1 CNPY4 CHD9 COL5A2 COL5A3 DNAJC9 EHD1 MKI67 DPP4 DLAT CSF1R CDS2 CNTD1 CHEK1 DCAF16 CISH DLC1 CCDC97 CHPT1 DUSP14 KIAA1958 GCNT2 DOK3 DAZAP2 CXCR6 IL1RAP CPSF2 ENPP2 CCNF CENPN CD8B CYBB CGGBP1 CSTF2T HNRNPUL2 DHX8 COQ2 FMC1 EIF4E3 FASLG ENTPD7 DCK CSE1L FCMR CREBRF FCHO1 ENTPD5 ECHDC2 CUL2 DAD1 EML4 DCUN1D3 DEDD2 RPAIN EPS15L1 DOHH DFFB CHRAC1 DUS1L CLUH EHMT2 EIF3M CRY1 DDR1 DNM2 FPR1 DNAJB14 HSPBAP1 COG4 CORO1C ELOVL6 CRNKL1 DHX15 DARS2 FGD3 KIF24 DACT1 CPSF6 ENO3 EPAS1 CXCR2 EFHD2 DKC1 KLRC3 DPY19L3 HMGN5 DDHD2 GET4 DCTN6 CDKN3 CUX2 CD81 DYNC1H1 EIF2AK3 ELF4 COQ7 CRY2 COX15 CLYBL KCNA2 CA5B DAPK1
Column: BLOODA_ADV-2025-015894-mmc3.xlsx-Gene_Sets-Unnamed_36

Genes (673): LENG8 DNAL1 CXCR5 FLOT1 EIF4E CYP1B1 DNAJB4 CTBP1 DUSP4 EFCAB7 DNAJC1 IGHMBP2 CTSA FANCM CTNNB1 DENND5A CREBBP D2HGDH COX8A DTD1 EPHX1 CHAF1B DBF4 CRELD2 ITFG2 NEU4 CTPS1 CKS2 CYFIP1 ERG28 DPH2 LNPEP CTSV ENG DOCK5 F2RL1 CHEK1 RBM47 LTB4R GOLGA8A CNPY2 DXO EIF4ENIF1 CYTH1 FNTB GPR137B DCXR BTAF1 CRAMP1 EXTL3 EBNA1BP2 CDCA5 DMAC2 FUS CPEB2 CEP89 ESYT2 KDM4B DENND1B FBXW11 CHSY1 ENC1 EOMES FBXL3 MCCC2 DDRGK1 DHPS ENO1 DENND3 RPS21 CDC27 CMSS1 CRY2 DOCK2 COPRS DROSHA CDC45 DCAF1 DPP7 CSTF2 EFTUD2 CPM DUSP8 DCAF5 CHST7 EHD4 CYC1 CRIP1 MYBL2 GRB2 CTNS EIF2B1 DTX1 FNDC3B ELF2 FBXO32 CSRNP1 ERP44 DAGLB EML4 CYB5B DERA DIS3L CXCL2 DENND4A DUSP10 CSNK1A1 G0S2 CYBB FPGS EVL CMPK1 DHX58 E2F8 DSE FBXO10 COMMD4 FBXO43 FAM228B CSNK2A1 CPPED1 CDC25B EIF1 FAM107B CORO1A MRE11 KCNQ1 JAKMIP2 ELOA DDX41 DCTN3 CDC7 DCAF15 DTX3L FGD3 FZD6 DMXL2 DCP1B DYM EIF2B3 CRYL1 DNAJB2 GCNT7 DAP CMAS DTX2 DDX51 EEF1G EXOSC5 EAPP DONSON COX5A EFNB2 EXPH5 CHI3L2 EPHA4 DOLPP1 ESS2 ERGIC1 CHCHD10 CLIP1 CD63 CNIH4 CHD3 CRTAM GBP2 ELMO3 CMPK2 CEP19 FHL1 COG2 DGAT1 DNAJB9 IGSF9B CHCHD4 BTBD2 CUEDC2 DDA1 DNAH8 HPSE CSF2RB FOSL2 DLGAP4 INSL6 EZH2 EMILIN2 CREB3L2 DEF8 CYB5A DAG1 CD86 COL5A2 F2R CEP164 DDX50 CLIC4 EIF3F HLA-G ZBED11 DVL3 CDK5 DOCK7 CREBRF RPL26L1 DHRS7B EDEM1 CKS1B EMB DLGAP1 DSTYK DENND2D HACD3 CREBL2 GOLPH3 DNMT1 CINP DOCK10 EIF3L CHN2 COX4I1 DRAM2 CSAD CDKN1A ERLIN1 CTC1 CWC22 ERCC6L DYNLRB1 DCTD SLC35D1 E2F2 COX17 FLYWCH2 FRMD6 CIITA DDX5 DDIT3 PRKCZ KLRD1 GPAT3 DLG3 CLU CRYGS CUTC CLASP2 INTS3 CWC25 CHIC1 EIF3I CNTROB DNAJC11 CCDC97 EML2 DUSP11 CSF2RA CENPH FAM199X EIF4A1 DENND1A EBP DNAAF4 CYSTM1 CEP57L1 SLC8B1 SLC39A3 CSNK1G2 CD9 EID3 FABP5 GPC1 CD68 GLA FCER1A EEF1E1 ECHDC1 ERP27 CYTIP CXXC1 DGLUCY FCGRT DAPK2 COX14 IRAK3 CMTM7 EPAS1 CYP4V2 CTTN GAS6 COMMD8 CCDC47 ENPP3 DHCR7 CIPC CTSO CD226 CXCL16 CCDC61 EIF2AK4 CLIC1 FBXO4 DCAF7 CHFR DEPTOR DESI2 CRNKL1 DEDD DICER1 DACH1 DAD1 FANCF C2CD2 DDX18 NFATC2 FLT3LG CHRNB1 DUSP6 CMC2 COIL HECTD3 CXXC5 C2orf15 CTNNA1 DVL2 COQ8A DBP DUSP12 DCAF8 DEPDC1B DIXDC1 CNOT6 LRRC56 COX11 CMTR2 GMPPB CHP1 DNAJC21 RANGRF DBI CYP2J2 DTHD1 CCDC28B GBP4 EDRF1 CYB5R4 CHRAC1 HLA-DMB DCTN5 FCER1G CSF1R DBR1 CDKL3 DLST CACFD1 CHCHD1 DSEL EGR2 CHD2 CYTH3 CPNE2 CUTA CITED2 CSK CDC20 CHST12 DACT1 FAM120AOS ENGASE EIF2B4 HOXB3 CSNK2B CLSPN ELP6 FOXN2 DCAF10 ERICH1 CYP2U1 CYB5R1 CD74 COQ7 NEDD9 DPYSL2 CSTF2T CSRNP2 HLA-B STAP1 CELSR2 CHST2 DDX1 ECHS1 CPEB3 CFL1 E2F6 EEF2 MAGIX FDPS COG6 CEP95 DGKA EPS15L1 GDI1 CLOCK DNAJA1 CRLF3 DAZAP2 DNAJB5 CAND1 EBAG9 CD82 CRYZL1 CLPX COMMD5 FAM216A DHX32 COA3 HSD17B7 FILIP1L CLK1 CLUH CNP EARS2 COPZ1 CTLA4 FXYD1 DENND4C EBPL FADD CNPPD1 CR1 DDR2 DAP3 CTSC CLN6 CTBP2 DPYSL4 CLCN5 CENPU FAM217B CPNE1 EIF3J HIC1 DOT1L GLYCTK ESR1 CXCR4 DNTTIP2 CTDSPL2 CYP2D6 CYFIP2 FYB1 EXOC2 EEPD1 ELL COPS7A CD160 HIF1AN CYSLTR1 LOXL3 CD79B LILRA2 DEPDC7 CTNNBL1 DDX47 DNAJC17 CSE1L CFD PDK3 CTSS ERCC4 DLL1 CERS4 COX6A1 DLC1 COMT EGLN2 DCAF11 FAM120C DHX9 FOXM1 DAAM1 CST7 FCHSD2 DUSP1 DNMT3A DECR1 LYPD3 CMTM3 HCFC2 TSLIG3C CRY1 DSN1 FRAT1 HPS5 FBXO24 DAB2 CDK2AP2 EIF2B5 DNM2 CTSD DMTF1 CYSLTR2 FBXO30 DUSP18 DYRK3 CEP55 DHRS7 CSGALNACT2 DPY19L1 ERO1A GPR18 DAPK3 EPS15 CTSW COPB1 EPHB4 CD248 COLGALT1 DHRS3 EIF2B2 DDI2 CXCR6 PSPN FASN EPHX4 DDT DUSP16 ENO2 DBT CPQ CLK4 CELF2 ERGIC3 GCHFR FANCI DHX36 CNTLN DDIT4 EMC6 LDHAL6A CEP44 ENTPD5 EPS8 EMC8 FAM149A DHX38 CHST15 GALNT3 ELMOD3 ECE2 EXO5 DIMT1 CHCHD7 GIMAP5 DNAJA4 CNPY4 NT5E CREB3 DHX34 COX20 EPB41L2 ENPP2 FGGY DCP1A MACF1 DNAJC2 DERL3 DUS1L CTPS2 CYB561D2 DLX2 CERS6 DYSF DDB2 FEN1 HSD17B6 EPS8L2 COX16 POFUT4 DNAJB1 CCAR2 COQ4 DCUN1D3 ERN1 FBXO6 EIF1AY DNAJC7 LANCL3 GRAP2 CPT1A CENPA DPEP2 CTSB EPOR CTSH CXCR3 DYNLL1 DKC1 F8 CDKN3 GPRASP1 CHMP7 FANCD2 DDX52 FCMR CDKN1B IKBKE EFHC2 HPCAL1 ERO1B GCNT1 DPH6 S100P KIR2DL1 DHX37 FGL2 ETFB CNDP2 COQ10B CNNM2 DPYD DCBLD1 CX3CR1 CST3 CRYBG2 CLPP DBN1 DCTN6 CUZD1 CUL2 EXOSC2 GPRASP2 DAXX ESPN GCSAM COX7B CIDEB CUL3 CD40LG DDX10 LRRC27 NLE1 DDR1 ELL2 DUSP19 CKAP4 CLEC11A FAM117A EEF1B2 CNPY3 DNAJC10 CNKSR2 DUSP2 DNAJA3 DNAJC3 DBNDD1 DENR EPC1 FASTKD5 FBXL16 CRTAP CTBS FUT2 EIF5A COA4 CRBN CPSF6 DDX3X FBXL5 ENDOD1 QRSL1 RTN4 CLSTN1 CYP2E1 DFFB
Column: BLOODA_ADV-2025-015894-mmc3.xlsx-Gene_Sets-Unnamed_37

Genes (687): GDI2 EML2 E2F4 DTYMK EFR3A CERK DDIT3 FOXM1 EFNA4 ERO1A DHX30 LEF1 ESCO1 FASTKD1 DOT1L LPAR5 MYO16 FRMD6 DYNC2LI1 COA6 EDEM3 DCUN1D3 CMC2 GPR183 CSNK2A2 COX19 SACK1F LRRC59 CISD2 DNAJB1 CTSB FDX1 DUS4L EPHA1 CPT2 DCLRE1C FAM89B CHEK2 CCL4 CTNS DIABLO CORO1B DONSON FHIT CDC20 CEP55 EIF2B2 ECHDC2 DDX42 COPB2 DMWD CNST CXCL2 ESM1 RASA1 EIF4EBP1 CUTA SLC43A2 DNAJB9 ERLIN2 CYP4V2 FZD6 GRK5 SLC9A5 DDX50 DNAJA2 FAM174A CNN2 DSC1 DNAJB2 CKS2 ECHS1 EMC3 DDX17 CSRP2 CD93 FHL1 CNOT7 FKBP4 CRYL1 CREB1 CNIH4 CDC34 EGLN2 MEFV CREG1 DIP2B ECI1 FLNA GPX2 DAXX DLD CTDP1 EPS8 DLC1 RAB20 ETV3 DISP1 DDX56 GLDC DERL2 FCGR1A ECE1 DDX41 HIVEP2 HSP90AB1 DUSP1 COQ7 ERAL1 DIAPH1 CORO7 CHSY1 EIF2S2 DNMBP CREBRF DDX54 EIF4G3 CUL4B CYB561A3 DPH3 CDCA2 DNAJB4 CERS6 DCPS DDX20 CHRNE DTNBP1 CTSS EDEM2 RRM1 FAM216A ESPL1 GATAD2A DYRK1A COQ10A EZH2 CLOCK EPHA4 CORO1A DHFR2 PHC1 FKTN DCTN6 EPS15 DLAT EGR3 CRBN DBNL EPOR DNAAF5 CTLA4 GAB2 CHEK1 ESRRA CTSH CS DIP2A FANCC CNPPD1 CIP2A CHKB GADD45G CSF2RB CPSF7 DPP3 DIMT1 GPR34 CYBB EDEM1 FANCL EPAS1 COPS2 DENND4C FANCF CIC CYC1 DENND1C DCTPP1 DNAJC16 DVL1 CGAS CYSLTR2 CHTF18 CTSW CYFIP1 FRY DHX58 DUSP4 DHRS3 EIF1AD CGGBP1 D2HGDH NUDCD1 CDPF1 CYP1B1 ITM2C EFL1 PSRC1 ECHDC1 DPH5 COMT DYNC2H1 FBXO36 DHX9 FUZ DGKE DDB2 CEP57L1 EIF2S1 CHST11 CNOT1 CDC42EP3 HACD2 ITGA4 CSNK1E CREBL2 CYBA DYRK2 DNAJC5 EBAG9 MIMS1 DESI1 MCF2 EIF4G1 DUS1L FCN1 FHOD1 CPOX CD46 CKAP4 FAAH DENND6A CCDC88C DTNB FADS1 DAPK2 CNKSR2 DNPH1 GMPS CHST15 CNBP EXOSC4 DDIT4 FBXO32 DKC1 COX4I1 CPM ELK3 CTC1 FAM217B CPA5 DDHD2 EPS8L1 DFFA FRMD4A CREBBP CLP1 DDX47 CUL2 CYP27B1 DNAJC15 ENO1 CYSTM1 DDX18 DYM DHFR EPB41L3 LRFN1 IGSF8 CHMP4B FGD3 DNAJB6 DMPK DKK3 CLIP2 FOXO4 DNAJC13 FBXW11 CRYBG3 HGD FAM111A DNAJB5 COPRS GAR1 ERCC6 CRNKL1 DYNLT3 DAG1 KATNAL2 EIF3K CFP GNB1 DBR1 EXPH5 CNOT2 CYTH1 MAP3K21 DOCK10 CTSV GSTA4 DNM3 DUSP10 DICER1 GRAP2 DGKA DACH1 CDIP1 ELOVL6 CDC6 ERMP1 CSDE1 CNN3 EFHD2 DALRD3 DNAJA3 EMC8 FBXO33 RBMS1 DNM2 EDARADD DHRS1 CYP2R1 GCSAM FKBP1A CTU1 OAS1 EGR2 CYB5R1 DESI2 INTS2 CD99 FURIN EFHC2 DOCK5 DDX31 CLCN6 ENO2 ERCC3 DDX3X DENND2D IL7R DSCC1 COX8A DTL MRM1 DHODH DNM1L CRISPLD2 ENG CHIC1 FAM8A1 KRABD2 GAA CNPY3 DIXDC1 COMMD10 CEP131 ESR2 CPSF3 KIF23 CRK FDPS DDT EI24 CPNE1 DHRS7 ETV6 DNAJA1 CDK12 CRTAM ELOVL5 CHIC2 EPHB6 CTNND1 EAPP DDX28 DEGS1 DDRGK1 GALNT7 FAM204A EFNB1 CCDC39 COMMD5 CCND2 FAM53C DR1 CTNNBL1 DUSP6 DEAF1 FEM1B CRYZL1 FAM184A GFOD1 DCAF11 ELF4 CREBZF C12orf60 DCAF8 COPS3 ERBB2 CD74 EIF4E2 NFYC DGCR8 FBP1 EHD1 DARS2 E2F7 HAUS1 HOOK2 DDX19B ETV7 DPH6 C2orf15 GATA6 GEM DPH7 GRSF1 MYOM2 DHRS4 CWF19L1 COL1A1 CRYBG1 CYP2J2 FARS2 CXCR2 LMBRD2 DCBLD1 EHD3 DUSP16 CXCR4 S100P ESYT1 EIF4G2 BZW1 F2RL2 GALNT11 CR2 COTL1 LNP1 COPB1 DDAH2 CPNE3 DUSP5 CTNNAL1 DNAJC9 CTBP2 GHDC DDR1 DERL1 DPEP2 EMP1 CHAF1B GBP5 DEDD2 DDX21 CYB561 DAAM1 E2F5 DMAC2 DCLRE1A CSNK1G3 CWC25 CYB5A CNDP2 GRM2 COQ8A DHX8 EIF1 CTCF DSE EFEMP2 COMMD9 DSTYK DBNDD2 EMP3 CLSTN1 S1PR2 DCT DCAF17 EGR1 DUSP2 EYA3 CYTH3 COQ2 FBXO21 MEOX1 IFT88 DCAF12 MAML2 FARP1 FLOT1 DDX23 CYB5R4 FAM162A DAP GNAI3 CYP2E1 FES STARD3NL CTSA CYB5R3 CSNK2A1 EXOG IFI30 COMMD3 HADH FAHD1 FBXO42 CYTIP EXO1 DYNC1I2 RBPMS ELOA HSBP1L1 ENDOG IRF4 IL21R DGKD CUEDC2 FMO5 DPAGT1 LNX1 EBNA1BP2 DDX46 COQ3 CXCL3 CYP20A1 FCGR2A CISD3 DDIAS CEP350 CUL1 DENND5A DCTN3 GNA13 GSTP1 COX7C DGKH DOK2 NLRP12 F5 COG6 CRTC2 CHST2 CPD SNCA CSTB CLCN5 ENPP2 FGFR1 CLINT1 FBXO7 EVL CXCR5 EID2B CWC15 CIT GEMIN6 DRG1 GPR37L1 KYAT1 HS3ST3B1 CORO1C CTNNA1 FAM3C EXD3 DGAT1 ERGIC3 GIMAP1 EGLN3 FBXW4 EIF2AK1 ERMN SIRAL1 FYN CPSF4 DUOX1 FKBP1B DTX1 EMG1 CPVL CMTM7 DCLRE1B GFI1 EIF2B4 CAPNS1 DFFB COPS4 EXOSC7 CENPS ERBIN COX17 IL18BP CCNT1 CRELD2 DAD1 DNAJC10 DUSP8 FOS ETNK1 EDN1 ENO3 CENPE CYP51A1 CHURC1 GAS6 GNL2 EPHX2 CYB5B CTPS1 EEA1 FCGR2B COG5 FAM133B DCK CYFIP2 ERRFI1 HSP90AA1 DOCK11 DNAH8 DAPK3 FAM78A CSTF3 DDX49 ETS1 DBI CYSLTR1 DPM2 DGKZ CDC25C DAP3 DCHS1 CNPY4 CTSD CREB3L2 LYST ENTPD1 C4orf36 DECR2 RPS6KB2 CST7 DNAAF2 EDC3 DENND6B CD300A KCNA2 DNAJB14 EPSTI1 DYNLT1 F2RL1 FADS2 GPR146 CLEC2B DBT CTDSP2 DNAJC8 DDX11 CRTAP FBLN2 CX3CR1 CLEC10A DTD2 DDX60 CTSK DPP8 CHAF1A DIAPH2 CHDH GBP4 CSF2RA DLGAP4 CCDC88A GIMAP7 NEU4 IPO5 DAZAP2 FYTTD1 CHST7 CXXC5 DEPTOR DCTN5 FILIP1L DGAT2 ELMO3 CD44 EIF2B3
Column: BLOODA_ADV-2025-015894-mmc3.xlsx-Gene_Sets-Unnamed_38

Paper: PMC12305223 (part 5 of 27)
